Paper: PMC9243414
Source: Rummagene, which extracts columns of genes from supplementary tables. Genes are given as human symbols even where the study used another organism, and not in the table's order.

Column: fnagi-14-829217.nxml--Gene
Caption: between WGCNA turquoise mode, methylation-related genes, and differentially expressed genes (DGenes) (Figure 8 and **Table 2**)  Genes associated with differential methylation sitesCYFIP1LCLAT1MYH15SDHAP3UGT2B17HDAC4
Genes (5): HDAC4 UGT2B17 CYFIP1 LCLAT1 MYH15
